Paper: PMC13394430
Source: Rummagene, which extracts columns of genes from supplementary tables. Genes are given as human symbols even where the study used another organism, and not in the table's order.

Column: v1.xml-TABLE_1-Gene
Genes (9): GCLM GSR HMOX1 KEAP1 NQO1 SOD1 SOD2 TP53 TXN
